Gene lists read by software from the paper's tables and supplementary files (Rummagene). Names were converted to human gene symbols, whatever the organism studied; row order is not kept.

Genes (11): EGR3, FOXJ1, E2F2, STAT4, EMX1, NKX6-1, NR3C2, FOXD1, ZNF552, PAX7, MSX1
Column: CMMM2021-2649123.nxml--Gene_symbol; CMMM2021-2649123.nxml--Gene_stable_ID
Caption: coefficient of 0 was removed. General information of the 11 TFs is shown in **Table 2**  Details of the 11 transcription factors used to construct the prognostic signatureENSG00000007968ENSG00000179388ENSG00000135638ENSG00000251493ENSG00000129654ENSG00000163623ENSG00000163132ENSG00000151623ENSG00000009709ENSG00000138378ENSG00000178935

Genes (11): NKX6-1, EGR3, E2F2, FOXJ1, PAX7, EMX1, MSX1, STAT4, FOXD1, ACTB, NR3C2
Column: 2649123.f1.docx-0-TFs
Caption: Supplementary Table S1: primer pairs for qPCR  Click here for additional data file

Paper: PMC7914092
